Paper: PMC7492295
Source: Rummagene, which extracts columns of genes from supplementary tables. Genes are given as human symbols even where the study used another organism, and not in the table's order.

Column: Data_Sheet_1.XLS-Table_S3-Unnamed_1
Caption: site, pathological stage (according to TNM classification), overall survival (OS), and status, was collected (**Supplementary Table S1**)  Click here for additional data file
Genes (1461): LALBA CACNA1F MON2 RC3H1 EFHC1 DLG2 AVPR2 AGL WDR49 OR51F2 CALCB OR7A10 HNRNPDL HNRNPCL1 PMEPA1 TGM6 CLEC3A CTSZ MED12 KCND1 FRAS1 EBF3 PAIP1 EIF5AL1 LMTK3 ERICH3 ASNS CROCC FRMPD3 OTULINL HEATR5B NDUFS1 SF3B1 TTC9B MRPL1 FCHO1 CARMIL2 KCMF1 ATP7B THBS2 GRID1 PPP1CA HMOX1 PDE4A SBNO2 VSIG10L CDH23 DHX57 SNCAIP SLC50A1 SMTN PRTG BTBD8 UGT2B7 HIP1R PCDH7 LSM10 SHC2 DFFB PDILT TRIM54 CLUH NT5C2 TRMT61A ZKSCAN5 ACVR2A ESPL1 PKP3 TAAR2 HRNR PTPN1 CCDC141 VPS13D OR4N5 TRMT2B GIGYF1 PTGDR2 RPTN PRPF18 STMN4 ADAMTS6 SPAG16 OTUD7A ASTL ITGA10 ITGAX EBP EPS15L1 FBN2 CDH8 ACVR1C RTN3 NLN ACBD3 NAA15 HLX MTSS1 RGS9 NSD2 MTMR7 KANSL1 KRT4 SPATA2L SLCO5A1 ADAM21 USP43 AGTR2 CSMD3 PDS5B HTR2C EXD1 CTNND2 SBF1 AARS1 VSIG1 ZNF646 PTPRM ZNF554 CPEB2 RCC1 DCAF8L2 SRF OR6N2 CEP57L1 ZNF727 SLC35G4 BEND3 RBP3 DNAAF2 ZNF585B KDM5C CNTN5 SH3BP4 ABCA5 DDC TSHB CAND1 NRAP BEND4 ELAPOR2 DYNC2I1 SHKBP1 C16orf89 ACTL7A DHX35 ASH2L BRD2 CSRNP2 SZT2 TUSC3 USP26 CFAP221 KIRREL2 CMKLR1 PTCHD1 MAGEC1 KCTD9 HJV HNRNPF TRIO AP3S1 DPP6 NOTUM NEB PDCD11 CSPG5 GLT1D1 ATP10D CCDC198 MARCHF9 MTAP DSN1 RNF168 ZZEF1 APOBEC3F GRM5 MROH9 DLC1 PCDHGA9 TRIM15 CDK20 WASHC5 CDSN ABHD8 PCSK5 PLEKHG4B MYOM1 BBS2 DPP8 KBTBD8 STAT2 CPLANE1 ENPEP CAMSAP1 TOX2 SCMH1 BAHCC1 COL7A1 FRYL ZNF383 SPESP1 BCL11A NOTCH3 KANK4 PRNP ZBTB16 IL2RG CFAP46 SYNE1 PTCHD4 MROH6 USP34 PRR14L NDST1 CHRAC1 ESRP2 PLXNB2 NFAM1 ATP8A1 ETV3 CDC40 TRIM5 UGT1A6 SPEF2 PATJ VWA5B2 CFHR5 BBOX1 CACNA2D3 CCDC125 APOB SYCE1L SENP3 RHPN2 MYF6 ZFAND3 FBXO10 LZTR1 RBM23 PTGS2 TFB1M MAST3 ZNF568 CIT CCDC157 ENO3 CMYA5 GTF3C1 GRIN2A KCNH1 ERICH1 CABIN1 TRAIP CMPK2 ATP8B4 CDH9 DNER RARG ANXA9 HK3 PIEZO1 TUBB1 SLC13A5 CLRN1 SYNJ2 OR14A16 ELOA AP1M1 CACNA1C CPA1 SDF2 PDLIM7 FOSL2 TMPRSS11A GTF3C4 GUCY1A1 PAPSS1 CCDC89 LARP4B ZNF555 ARHGEF19 PLEC FLG CSMD2 HECW2 H1-3 TSC1 MTMR14 PASD1 SUN2 ORC6 ROBO2 CR1 SLC37A3 DDX31 WNT10A CEBPG HKDC1 MIEF1 CHD2 MUC16 SETX TNNI3K OR5P3 CLSTN1 CDKN2A KIAA1549 DNAH7 OBSCN MGRN1 PPP1R1B DISP3 CSF2RB TMEM158 SYTL2 PKHD1 ATP9A NALCN ARFGEF2 TEX101 EHMT2 RPS6KB2 MAP3K1 LYPD5 SALL1 CRACR2B RP1 ZNF227 TRIP13 DPEP3 OR6C70 ATXN7L3 FAM228B ARHGAP32 BRAP TMIGD2 PYGM SMAD7 FAAH2 ZNF713 HIC2 CYLC2 MADCAM1 PTPRK ALB GSC OGDH GRIP1 NSG1 KANSL1L TSPAN17 AGAP3 LRP1B EFCAB5 NDNF POR BLK F8 CSRP3 RHOV PPM1H LAMB3 INTS5 KLHL32 HIPK1 PNLIP NUP160 MFAP4 STAB1 MEGF6 NBPF14 KRAS KHSRP RBM26 KIF25 RARB CCDC88C ABCC5 SSH3 PHKA2 KIF3B DPY19L2 WFDC11 FAM78B CASK MYH1 GAB3 PGAP3 CNTN4 HECTD4 COX7A2L ZNF266 L3MBTL2 ADAMTSL3 PPP2R2B SPRED1 MKS1 ITGA11 ELOVL6 PLXDC2 ATXN1L SLC7A4 KCNQ4 TBC1D32 PNMA8B FLNB PLK3 MAD1L1 RNF212 GPX5 ANKLE1 HMCN1 HK2 AANAT TIPE3 SRCAP CCDC136 DSCAM TUBGCP6 LTBP2 HINT1 FLG2 IL18RAP TTN GRID2IP KMT2D NOC4L ZDBF2 CARM1 RECQL5 CTDP1 C1QTNF1 RMND5A SERINC3 SALL4 PBXIP1 SPTBN5 HSD17B2 IFITM10 TRPV5 ECM1 ARFGEF3 MTUS2 IFNA7 CIMIP7 UBP1 ITGAV PTPRD TBR1 LGR6 DCTN2 ISLR2 UGT1A4 SNX14 SLC16A2 COL11A2 PNPLA3 RRP1B DSC2 NOC2L TSLIG3C OR52I2 PLXNA3 RHBDL2 MROH7 GRIK4 USP6 FREM2 ZNF420 PSMB10 TANC2 PIP4K2B TMEM63B C6 MRAS ACMSD LRSAM1 GLIS3 HIVEP3 SCN3A PIK3CA USP17L22 GRIA3 CD7 TGM4 AARS2 STAB2 URGCP ATRX TLE3 CSNK1E NOTO NPEPPS CXorf65 PHF19 DRD5 ADAMTS16 OR10H5 COL15A1 SPATA21 LGMN SMYD1 KIF1A NFIB RSPO2 NRAS CD163L1 CCT5 NSG2 CP ZNF596 TEKTL1 CD33 CSPP1 IFT122 DOP1B OR2Y1 NHSL2 MYOM3 AHNAK2 MYBPC1 ROBO4 ZNF804B LRRC30 DMC1 TMEM273 SUCLG1 FAT2 CNTNAP5 ADAMTS5 SLC34A2 SRRM2 NHSL3 MYH7B MEX3A LPIN2 DDX41 KIFC1 ACP5 THBS1 CENPS-CORT SCN11A UNC13A PRIMA1 OR8K3 MEX3C PTPRS OR5K1 SLC44A4 KRT40 CYP2S1 ITIH5 ABL1 ORC5 HSH2D TCTN1 TRPV6 BACH1 TTYH2 POMC RPL10L AHDC1 PSCA TRAFD1 LRTM3 KRT77 PLXNA4 NLRP12 TRPS1 CS SUPT6H NONO MRPS12 SV2C GPR135 SPRED2 TBX19 FAM177B UBR4 CAPN3 PLXNA2 UBR3 ZFP14 SEL1L AFG3L2 GPRASP1 ADAMTS1 SRR NR4A2 EPG5 CC2D1B SLC22A6 CSDE1 FER1L6 INKA2 PLIN5 LRGUK DDX60 SLC49A3 PPIL2 NTHL1 C2CD5 CTXN3 TACC2 ACKR5 BST1 ADAMTSL4 IL17D COL9A3 RICTOR CBY2 ZC3H12C SCGN SLC35B4 IFT22 POLR2B DENND5B FGD4 TOGARAM1 PDZRN4 BPTF CYB561A3 SYT12 HSF1 OR8H1 ERC2 AP4M1 FLNA PRAM1 ADAMTS14 CLCN1 NEK7 TUSC2 DSCAML1 ARAP3 PPP1R9A R3HDM1 TNFSF10 GBP1 SACS BAG2 ATG16L2 ABHD11 SFT2D1 DDIAS RBM10 PTPN18 CPSF4 CYP4A11 TSSK1B EBF2 DMRT1 KRABD2 PARP15 PYY EPPK1 LRIG1 TMPRSS6 OVCH1 FGFRL1 OR2T6 UCHL1 MGAT1 MYH2 GNAT1 TSPYL5 BICD1 CSMD1 OXER1 BPI AMER3 ANK3 POFUT3 GPS1 DCHS2 PCDHB16 ZCCHC4 RRP12 PGLYRP4 ZSCAN5A MESP2 ABCG1 CCR8 DDX24 AUTS2 MDN1 FLVCR2 KCNC4 MYBPC3 HDX LRPPRC PKN2 FAHD2A SALL2 AEBP1 P3H2 FADS3 KL ZC3HAV1 PSAPL1 TP53BP2 LRRN1 RESF1 SLC6A14 KANSL3 RFX6 SLC6A11 ANKS3 RGS18 PLEKHG4 MALRD1 MYOCD ATP13A1 RNF113B SLC1A2 DNAJC9 ZFR2 HCFC2 COL5A1 PEX2 LIMA1 SDK1 SERPINB6 NPDC1 TMEM67 CCNB3 WWP2 CEMIP FAM47B ITGA9 CNNM2 FRMD5 COL17A1 ZNF766 TECPR2 HTT PLPP6 RAB3C DEPP1 BNC2 IL40 NASP RMP64 RYBP PTPRQ MYO16 CEP250 UBN1 PPL DIO1 TDRD9 YLPM1 CGRRF1 GPC2 ITGA8 NAA16 LCT BEGAIN PIGR NUP214 ZNF570 WDFY4 MYH6 SLC26A6 TRIM10 CXCR2 PIGB CIDEB ADGRG4 XPC WNT5A ZFHX4 CAPN12 PLA2G1B ABCA1 FLRT3 SNAPC4 DCAF4 NUTM2G TSSK2 PRAMEF2 TRPC5 GPR155 FN1 GLP1R EPHA3 OR4Q3 RPS6KC1 UNC79 NDUFS5 TRMT11 KNDC1 PIF1 NDUFS2 OR10Q1 CNTN6 ENTPD2 SLAIN1 NRK NEK8 MYLK4 HMCN2 OR2B2 CLK4 NOS1AP COL27A1 TENM1 C8orf34 IL12RB1 TFDP3 PCDH19 KPLCE GRB10 FHAD1 TMEM132B CEP350 FAT4 CMTR1 PEAK1 NBPF15 SH3TC2 HACD3 ALDH3B2 CD300LB MICAL3 PRDM5 ARSA ADA2 EN1 PRDM16 SAFB KLHDC7B LRRC4C SPTBN2 DNAI3 OR4D11 CNKSR2 PRICKLE3 RADX TP53 SLC9C2 FRMPD2 PDE7B FAM216A EFR3A RGS12 CNPY4 GRIN2D TRIM35 SGSM1 DPYS SCARF1 POLE KCND3 EVC2 SLC22A8 KIAA1217 KAT6B ARAP2 STAC APOL5 PIGN ARHGAP12 OR9G4 CCDC185 TH GRIA1 EI24 TTC6 ANKRD36C C19orf44 GTSE1 OAS2 ZBTB7C RBFA MUC17 WDFY3 TIGD3 TSKS C12orf76 RMDN1 CDK5RAP1 FSTL5 PICALM MUC3A MAP3K11 SREBF2 ALDH3A1 HTR2B POC1A ZFPM2 ASZ1 ADRA2A GATAD2A GIN1 ADAM19 NKX6-1 LRRC66 CFTR ALDH1L1 SLX4 PPM1E RETSAT STON1 SMARCAL1 AMPH ADGRF4 OR4F6 FARP2 NWD2 PRLR TRAK1 TDRD3 CA5A MTERF2 ZNF141 TEKT5 ZNF592 PIK3R6 NUMA1 TSLIG2 PIK3C2G KIF21B CLCA1 SH3RF2 ASPM MYH11 LRRC10B FBXO27 OR5H15 RSPH14 LRBA TSPEAR ADAM2 SEC16A MORC2 ST7 EPHA8 LMF2 SELENOP NHS KEL DST CEP170 FREM3 MPDZ ZDHHC23 GRIN3A MUC5AC SEZ6L2 CORO2A GCC1 MAGED2 HIP1 N4BP2 LOXHD1 PCSK2 RASAL1 CEP164 RRM1 FOXI1 RASGRP4 MYO18B OR4L1 CCR2 FAU ASB12 RMDN2 VIL1 IRGC IGBP1 STC2 LCN10 KIF3C CELF3 SEC61A1 HSPG2 RNF6 PSG6 KCNT2 MYL6B ABCA12 ZNF804A CRTAC1 VPS52 POTEC TLCD2 LRRN2 ZNF619 HID1 POLN AVPI1 ZNF28 TMEM176A GALNT3 KAT6A NLRP13 RYR2 DYNLT3 SYT14 MATN2 KCNJ14 SVEP1 TRANK1 PHF23 CLDN19 IL21R ZNF331 DUSP19 KCNQ2 LYST PSMD12 MEI1 PCOLCE DNAH10 OR10H1 SYNGR3 BRS3 ZNF493 RYR1 EFHC2 ABCC3 COL3A1 MAP3K10 SMYD3 CACNG4 ADGRE3 CAPN1 ADGB ABHD12B DDX39A CHD8 JMJD4 TTLL5 OR2G3 PTPRF CNR1 RNF20 TAF1 PLAAT5 GABRB1 FABP1 FGA CMBL DMGDH ERICH6 MYO1C PDC ARHGAP4 SH3TC1 RNF215 CTAGE1 RRP15 CDH13 RAP1GAP HELZ2 DDAH1 MOCOS NBPF10 GNAT3 PGC ZYG11A TMPRSS3 GPR26 SIGLEC1 MDM2 SGK2 CFHR4 NLRP1 ZNF408 LIG4 KNG1 PTPRE PPP1R12C SEMA5A KDELR1 OR8I2 VCAM1 C2orf78 GNL3 AFF1 COL6A3 NPSR1 FIGNL1 FMN1 NSMCE2 TNC ZNF883 VWA3B MKRN1 MIGA1 AP3D1 TUBGCP2 PGAM4 NUAK1 SOFU1 DOCK2 BCL9 AGRN CNTN2 CNTLN UTS2B FLT4 SLC44A5 LRATD2 ASPNAT NIPA2 RAD9A WDR64 CHRDL2 ANO2 DUSP3 UBE2N SLC9A6 TSKU SHOX SLC25A2 DYNC1H1 KIR2DL1 MRTFA F9 ZFHX2 MIB1 COL5A3 DPYD NEDD4L PAPPA NADSYN1 WDR54 CD28 KIF27 GTPBP10 SSTR1 GJD4 SIK2 L1CAM SLC43A1 KIF4A PXDN DNAH3 LRRK2 RSRP1 VDAC1 TBC1D1 C1orf167 WASHC4 ZFC3H1 ZNF648 PSMG1 TIAM1 SSTR4 GAD1 POTEB2 TMEM151A GABRA5 SIRT5 LILRA2 DSP BCAM GAB4 CSTF2T NGEF DNAH14 CPT1C PCLO PPP4R4 PITPNM2 LAMTOR4 RNF7 METTL2B IFNA21 GFRAL HELZ PTK7 TBXT ZBTB4 NCR3LG1 TFAM NRL QSER1 RYR3 PCDHA1 LRRTM3 NOLC1 ZNF730 COL19A1 LRRC32 PRSS56 ABCA2 RBM6 POLR3C ZNF567 LCN1 LILRA1 ST14 EPB41L2 C20orf144 TBC1D25 ACSM6 OR4X1 TPCN1 ZNF835 ZNF254 GATA3 KLF14 NCKAP1L PRKG2 ALDH1A2 CEP83 MAGEB6 MLLT10 LAMA3 ELANE GALNT13 KIAA0319L ERI2 NPAS2 CHDH BAIAP3 CNGA2 SACK1F CEP126 NFATC2 ZNF703 LINGO2 PABPC3 ONECUT2 SALL3 SLC16A14 THAP7 POFUT4 GPR180 SMAP1 SEMA5B MYO18A NOS1 OTC CACNG3 RIMBP2 SLC5A9 ACADVL ZNF687 JAKMIP1 ITGAM CEL USP24 AP1B1 THSD7B EML1 IRF3 MUC4 ZNF827 CFAP210 CLTCL1 XPO5 CNRIP1 OR8G5 DYSF AGBL5 ICA1 VSIG2 PCDH1 SLC6A4 MIB2 ABCA13 DNAH9 PSD DPF1 SCNN1G BCAN AKT1S1 PITPNM1 OR4S1 SRSF7 LILRB1 BRWD3 TMEM132D HIF1AN XKR7 SERPINA1 ATCAY PFN4 NEURL4 ASAP1 IMPDH1 GRIN2B SPTB TBK1 SPPL2B LRRC38 TRIM2 CHRD SCN9A SSTR5 CARD8 RGS1 STXBP5L LY6G6F DUSP26 ABAT TAS2R5 COL6A6 SDK2 H2AC16 ATF6B BPIFB2 BAP1 OR8D2 E2F7 IL1RAPL2 ASXL1 ANXA4 PHC3 ATP6V1G3 ATP2B1 INTS6L BRDT PPP2R2D OR52A1 SNRNP48 DIP2C LRRC55 SERPINB13 ADAMTS2 PPARGC1A FBXL19 UBAP1 CHD1L VPS35L N4BP1 RHO LRRC52 CFAP45 OPLAH PAPPA2 MEGF10 PRODH2 PCDH18 ABI3BP ZNF292 VWA5B1 LPAR2 SDHA PDGFB GABRQ TNFSF14 GRXCR1 PRKDC FLOT1 PTPRN2 EPHA7 SYNGAP1 MYH8 EDN3 CPOX GRM7 GALNT5 CGNL1 MAP2 ZFYVE9 PDZD4 PDE4DIP GRM6 HTATSF1 ZFPM1 ZIC5 ANKRD55 LCMT2 CDH11 PCDH15 SEC23B MASP2 PTPRH SAFB2 DNAH5 OTOA TRPM4 KLHL14 AVL9 CYP7A1 ATRNL1 SIGLEC10 MACO1 LRP4 TIMM10B GRM1 CILP GLTPD2 CFAP44 CERS4 KAT2B SAMD1 CACNA1E CCDC18 RAPGEF1 C6orf132 SART1 TAOK1 ATP11C VEGFB KCTD5 NBPF1 DISP1 COG8 SACK1G KLHL40 ADAMTS7 OCSTAMP TLL1 MUCL3 FAM81B ZNF707 KIF26A CCNL2 GREB1L CHORDC1 ZBED8L HAL DIDO1 KRT74 SLC10A7 LAMA5 GRM8 SMG1 LMO3 ADGRV1 SCD SIRPG CSAD PCDHB7 SLC35E2B ISM2 IPO13 KCNA3 H1-4 ERP44 ANGPTL5 HTR1F DDX3X ACACB GRIN3B SI TMEM217 ST3GAL6 IPO5 PSMA4 UNC45A DNAJB7 PMFBP1 KIT PHIP APAF1 ITPKB FMN2 MAGEB17 HNRNPH2 ALK WFDC5 TPD52L2 RETN CC2D2A

Column: Data_Sheet_1.XLS-Table_S3-Unnamed_2
Caption: site, pathological stage (according to TNM classification), overall survival (OS), and status, was collected (**Supplementary Table S1**)  Click here for additional data file
Genes (1367): ESPL1 ATP10D DDIAS RNF212 SPEF2 IRGC NEB PAIP1 MIB2 RADX GRIN2D VPS35L CSMD3 UBN1 BAG2 LCN10 SCN11A CLK4 EN1 EFHC1 CDKN2A DPY19L2 TBXT CLCA1 CXCR2 KCNJ14 WFDC11 MGAT1 HMCN1 LRSAM1 ADGB SPRED1 PGLYRP4 MUC16 SEC23B KLHDC7B LALBA GRID2IP IMPDH1 CCDC18 LPIN2 TSPYL5 CSRP3 TMEM67 RNF20 EPHA7 PPIL2 EPS15L1 SNX14 HDX WDR49 IL12RB1 LRP4 SSTR4 APOBEC3F TMEM151A RETSAT ST3GAL6 TLCD2 UNC13A MOCOS BPIFB2 LOXHD1 MAGED2 OR5H15 CNGA2 NCR3LG1 ARAP3 FRMD5 MYH2 SDK1 TRMT11 MYO18B IL40 FMN2 PTGDR2 SSTR5 PRKDC ZFPM1 PABPC3 DSC2 ASPM WNT5A SPAG16 SGSM1 MDM2 PPP1R9A RGS1 CPEB2 TRIM54 LRTM3 SLC35E2B ACSM6 C6orf132 FMN1 SF3B1 GPR135 RNF7 HNRNPF ZNF227 OR4N5 RMND5A ZZEF1 GABRA5 NR4A2 DFFB RC3H1 XKR7 SCGN SAMD1 GLT1D1 C6 ZFP14 ITGA8 KCND3 HECW2 NDNF RIMBP2 RAB3C OBSCN LAMB3 MUC17 SLCO5A1 DNAJC9 CRTAC1 PRR14L MAST3 NLN MGRN1 UBR3 WDR54 RPTN ADAMTS6 SZT2 L3MBTL2 ANXA4 OR7A10 ST14 ITGAX SRF CHD8 GBP1 RGS12 IRF3 ALDH1A2 OR2B2 VEGFB ECM1 CCR2 BEGAIN PSG6 NDUFS2 GSC HSH2D IL2RG PRLR FADS3 CROCC SMTN RYR3 LSM10 C2orf78 NEURL4 TLE3 KL USP17L22 RBP3 THAP7 ZNF827 AP1M1 LRRC66 TUBGCP2 PAPSS1 GRID1 RYBP ARSA AVPI1 R3HDM1 ARFGEF3 ASXL1 ZNF570 GPS1 SH3BP4 ZBTB7C EDN3 LRRC30 CTDP1 AP3D1 ALDH3A1 CR1 GATA3 DUSP19 SAFB2 EFCAB5 CAPN3 ALDH3B2 C12orf76 CNTN4 GPR180 VCAM1 OR14A16 HIF1AN RGS18 ZNF766 ZNF567 BRDT KANSL1L ABCG1 KMT2D ZIC5 TAF1 TSKU DDX24 KNG1 ADAMTS7 FAM47B PTCHD4 CPLANE1 KIAA0319L IL21R NEDD4L MTERF2 LARP4B SEC61A1 CDK5RAP1 MEX3C MYOM3 KCNT2 BBOX1 ZSCAN5A FLVCR2 RMDN2 TRPC5 GRIN2A ABCA2 COL5A1 TBX19 TLL1 CLCN1 ATP13A1 MYL6B SYCE1L CSF2RB PDILT MIB1 HK2 LPAR2 CDH23 LGMN OR4F6 CEP350 CARMIL2 MAP3K1 KIF3B GREB1L PDLIM7 MEX3A AGL ZFC3H1 SCNN1G KAT6B DNAH3 SLC16A14 KIAA1549 GRIA1 COL5A3 CD33 CD7 PTGS2 ZNF646 GRM7 NHS PIEZO1 MADCAM1 PCDH18 TMPRSS3 CNNM2 DDX31 CLDN19 HIVEP3 MAGEB6 NAA16 MYOM1 CSPG5 ZFYVE9 LAMTOR4 JMJD4 EML1 DMGDH USP6 KANK4 NDUFS1 SLC44A5 CAMSAP1 CASK CMTR1 ADGRE3 LMO3 KAT2B SEZ6L2 ISM2 NLRP13 CCDC136 SPESP1 BRWD3 TP53 USP34 C1orf167 DLG2 NFAM1 TRMT2B WWP2 GPR155 TMPRSS6 LCMT2 TOGARAM1 ASTL DMRT1 PLXNA4 GRIN2B HNRNPDL KIAA1217 TRIP13 SLC22A6 LRRTM3 CAND1 GRM5 VWA5B1 TMPRSS11A RGS9 PPP1CA HKDC1 TANC2 VPS13D FAM177B ZKSCAN5 TSLIG2 OCSTAMP PRAM1 HIC2 HMOX1 RRM1 GRIK4 ABCA1 PRIMA1 BCAM COL6A3 RSPH14 OR5K1 CSAD GRM6 WNT10A CHORDC1 RESF1 DNAI3 WDFY3 CABIN1 ELANE UTS2B SDF2 CDH13 ZNF408 FLT4 CBY2 GLP1R LRRC10B CCDC88C EVC2 PPP1R12C DHX35 NT5C2 ZNF648 TRAK1 RARG NRL PGAP3 STAC UBE2N RP1 SLC1A2 ANK3 C1QTNF1 OR10H5 KCTD5 CORO2A RRP15 TGM6 CSRNP2 PYGM MESP2 DPF1 HEATR5B AKT1S1 KIF27 LRGUK DNAAF2 TOX2 CRACR2B ADGRF4 IFNA7 PTPRQ GPR26 ADA2 COX7A2L WDFY4 KIF4A ERICH1 HRNR AFF1 PEX2 ORC6 ICA1 CD300LB SMAP1 MTMR14 PRKG2 ZNF596 CNR1 CD28 ZC3HAV1 DISP1 ABCA13 TRAIP LYST TBC1D1 ABHD8 NONO SHKBP1 OR10Q1 SCMH1 C19orf44 SPTB ONECUT2 OR51F2 CACNG3 PSAPL1 MASP2 ZNF687 TEKT5 DNAJB7 BBS2 AHDC1 LZTR1 SCARF1 ANGPTL5 TTN P3H2 MEI1 VSIG2 CGRRF1 PHIP VDAC1 MEGF6 GRIN3A SYT14 SVEP1 DNAH14 NPEPPS DMC1 RBFA LRRC4C GNAT3 LRRN1 NBPF15 GPAT3 ITGA11 DOCK2 F9 SUN2 CNTN6 RMP64 HLX ASZ1 OTC TRIO CAPN1 HTT ABCA12 TEKTL1 ADAMTS1 DNAH5 MTMR7 FAAH2 C8orf34 EPB41L2 COL3A1 PIF1 ERC2 STXBP5L DDX41 CTXN3 ERICH3 CP CCDC185 PPL INKA2 PCDH19 PCDH15 SSTR1 PASD1 VIL1 KPLCE SRRM2 GRIN3B SLC5A9 ZNF266 PTPRF PDS5B TAS2R5 FOSL2 DIP2C SPTBN5 NDUFS5 ZNF493 AVL9 MROH7 DSCAML1 GNL3 TNNI3K GFRAL PTPRM TFDP3 THBS2 IL18RAP OR52I2 NWD2 LGR6 PPM1E CHRD CILP LINGO2 ADAMTS2 DEPP1 TUBGCP6 KHSRP OR4S1 SERPINB6 ZBTB16 SNCAIP GCC1 FREM2 PLXDC2 ITGAM RETN ZBED8L HACD3 COL7A1 UNC79 SFT2D1 PSMA4 PLIN5 HELZ2 PGC PICALM SEMA5A LRPPRC PITPNM2 SYT12 PSMB10 PTPRD AGRN CLEC3A TNFSF10 MYO16 FAT2 CAPN12 PLEKHG4 RNF215 MACO1 CSPP1 CNKSR2 PKN2 PHKA2 PLEKHG4B AP4M1 SAFB TBR1 OR4Q3 APAF1 WFDC5 LCN1 PHF23 CHD2 MROH6 ROBO2 CIMIP7 MAGEB17 SLC6A14 ARAP2 TTC6 PTK7 NOTO COL27A1 TSSK1B TTYH2 SPRED2 FOXI1 RBM6 CLRN1 SREBF2 CC2D1B ZYG11A TRANK1 CNRIP1 WDR64 NFIB CCDC141 TNC H1-4 SLC13A5 SALL2 FBXO10 CMKLR1 OR4L1 SCN9A NKX6-1 ACVR2A FGA FLRT3 ADAMTS16 GUCY1A1 TEX101 FAHD2A PIGN SCD MKS1 NUAK1 CYP4A11 KIRREL2 KIT CEP170 FCHO1 RNF6 CDC40 DDAH1 PITPNM1 TSHB PLK3 ZNF619 NPDC1 AFG3L2 TDRD3 CS KRAS KCNQ4 MAP2 RPS6KB2 ZNF568 ZFAND3 CD163L1 CCR8 CHRDL2 DST SBNO2 BCL11A E2F7 MRPL1 POTEC ITGAV COL6A6 PMEPA1 HTR1F OR4D11 HIP1R CDH11 LRATD2 SLC9C2 RHBDL2 MYF6 ACACB OTOA POLN DYNC2I1 SLC6A4 N4BP2 EPHA3 TUBB1 LAMA3 BICD1 NBPF1 MKRN1 TUSC3 DCTN2 ZC3H12C NRAS GALNT5 OAS2 MAP3K10 PRPF18 FAM81B IGBP1 LCT UBP1 AGAP3 PDE4A CELF3 ZFR2 ACBD3 CYLC2 FRAS1 COL19A1 ABHD12B THSD7B EFR3A DLC1 CCDC89 MRAS ELAPOR2 ISLR2 PDCD11 PLXNB2 MLLT10 APOB DIDO1 NHSL3 SEL1L APOL5 NTHL1 PBXIP1 OR2G3 COL15A1 DPEP3 PIGB FBN2 FLG PCLO PRAMEF2 EI24 TENM1 PCDHGA9 TSLIG3C GABRB1 CTAGE1 TMEM176A KRT74 KANSL1 LRRK2 PCSK5 GAD1 NPSR1 BAIAP3 SUCLG1 GPRASP1 ZNF585B MDN1 DIO1 IFNA21 TTC9B RASGRP4 MTARC1 MARCHF9 PSMD12 CSTF2T GATAD2A ELOA RAP1GAP CMPK2 TBK1 FHAD1 RECQL5 CSMD2 BRAP CEP164 ADAMTSL4 MAP3K11 ZDBF2 ERP44 NAA15 SIGLEC1 ETV3 GLIS3 OR2T6 YLPM1 SMYD3 NOC4L LMTK3 SLAIN1 PATJ PRSS56 MORC2 ABAT SYNGR3 CIT CCDC157 PEAK1 OGDH CACNG4 SACK1G ARHGAP32 TPD52L2 MYOCD SLC50A1 RSPO2 POC1A PTPRS HIPK1 CXorf65 PMFBP1 FAU ADGRG4 ANKRD36C ADAM2 PTPRE SGK2 PNLIP CCT5 MAGEC1 KCTD9 MAD1L1 POFUT4 CEL SLC43A1 ZNF730 TMEM132B CNTLN ANKLE1 ZNF835 SELENOP EPHA8 PNMA8B QSER1 ENPEP OR6N2 TIAM1 OR8I2 XPO5 DSP MYO1C TMEM158 AP3S1 PCOLCE IFT122 CFAP45 HAL MICAL3 NHSL2 AARS2 PIK3C2G KDELR1 UGT2B7 DRD5 DISP3 TSKS NALCN ABI3BP DHX57 UGT1A6 ABCC3 CNTN2 LYPD5 ADAM21 SIK2 ZFHX4 HNRNPCL1 CEP250 TH SYTL2 MTUS2 EBF3 ABCC5 AHNAK2 DNAH7 CFHR4 ZNF703 TIGD3 EIF5AL1 HINT1 COL9A3 ADAMTS5 KIF25 CYP7A1 CEBPG ZNF420 OTULINL MYBPC1 STAT2 EFHC2 MYO18A CLUH SLC34A2 NDST1 GALNT13 PDGFB H1-3 XPC WASHC4 CEP83 SALL1 SMARCAL1 PDE7B CMBL AP1B1 ABL1 IPO13 ZNF383 HSD17B2 CEP57L1 CSMD1 BEND4 CPT1C HTR2B ZNF254 FLNB OTUD7A SH3TC1 CERS4 RSRP1 FIGNL1 PFN4 BST1 ANKRD55 KANSL3 ZFPM2 ZNF28 FAM228B PLXNA2 CACNA2D3 ITPKB DUSP26 OVCH1 CFAP221 DOP1B EPPK1 SART1 SALL4 SLC10A7 USP24 PLAAT5 DDX39A SERINC3 MYH1 ENTPD2 OXER1 RNF168 PTCHD1 FER1L6 ZNF555 ANKS3 BACH1 LRRC38 PTPRK NEK7 PPM1H ENO3 ARFGEF2 ACKR5 SETX HECTD4 CFAP44 FSTL5 IPO5 NRK MRTFA TRPM4 NUP160 NFATC2 NBPF8 CARM1 ATP8A1 SIGLEC10 SLC7A4 TECPR2 PARP15 RARB ZNF804B TP53BP2 GRIA3 CEP126 STON1 NUTM2G FAM78B SI PSMG1 N4BP1 MYLK4 OR10H1 DENND5B TMEM132D RMDN1 TFB1M OR6C70 ALDH1L1 ACADVL SNAPC4 GAB4 MFAP4 NEK8 ACTL7A ACP5 MYH7B ZCCHC4 KAT6A OR5P3 KIF26A RPL10L PTPRN2 NUP214 COL17A1 ABCA5 GPC2 AANAT PRODH2 ZNF592 DCAF8L2 BLK ASAP1 DDX60 PSD AGBL5 LRRC55 NOC2L ADGRV1 DSCAM DYSF SMAD7 SYNE1 RPS6KC1 POMC STAB2 NRAP NOTUM CSNK1E USP26 CNTN5 ATXN7L3 ERI2 POFUT3 CDH8 ASH2L DNAH10 SIRT5 SACS KCMF1 KLHL14 LMF2 AARS1 GTF3C1 RYR2 CHRAC1 PTPN1 SERPINA1 C20orf144 NGEF PHC3 CNPY4 DYNLT3 PLPP6 DNAH9 POTEB2 FN1 ALK SHOX ARHGAP12 FRYL GRXCR1 TGM4 TRMT61A CSDE1 CYB561A3 PIK3CA FGD4 CC2D2A OR52A1 UNC45A NLRP1 FLG2 PPP4R4 SSH3 UGT1A4 NADSYN1 TRIM2 CFTR NIPA2 NPAS2 GALNT3 TRIM35 IFT22 BCAN FRMPD2 KBTBD8 HK3 GRM1 HSPG2 PPP1R1B ZNF292 BNC2 ASPNAT JAKMIP1 KLF14 SBF1 SEC16A RHO RICTOR SCN3A GIGYF1 TIPE3 SDHA UBAP1 SHC2 ACVR1C ZBTB4 HTATSF1 URGCP OR4X1 MYH11 HCFC2 RAPGEF1 KRABD2 CTNND2 ZDHHC23 PKHD1 CCNL2 SPTBN2 ST7 FRMPD3 LTBP2 PCSK2 INTS5 PDZRN4 SERPINB13 TSSK2 TACC2 DNER PRNP SRSF7 CGNL1 MUC4 COG8 DPP6 ZFHX2 ANXA9 EXD1 MON2 OR2Y1 TMEM273 SPATA21 CLSTN1 FBXO27 TMEM63B RAD9A PPARGC1A POLR2B PTPN18 CFAP46 LRRC32 ITGA9 GTSE1 SLC37A3 TBC1D32 SENP3 GJD4 NOS1AP SPPL2B MRPS12 TPCN1 EBF2 SV2C RRP12 ADAM19 NUMA1 RHOV NLRP12 ACMSD KCNQ2 MPDZ TRPS1 ATP8B4 NOLC1 MEGF10 GTPBP10 FARP2 TCTN1 SUPT6H IL17D KIF21B ATP2B1 ZNF713 SLX4 NSMCE2 NOTCH3 BAP1 ERICH6 MTAP ASB12 SIRPG POLE CACNA1C BPI SDK2 ZNF331 CA5A MATN2 RBM26 GTF3C4 PCDH7 KCNC4 OR8G5 PXDN ADAMTS14 SRR KIF3C FABP1 METTL2B MUC5AC TNFSF14 LAMA5 KRT4 RFX6 ANO2 PRDM5 TDRD9 LRRC52 RASAL1 SH3RF2 DCHS2 EPG5 SPATA2L SMYD1 TMEM217 ATP9A RHPN2 CENPS-CORT LIG4 ESRP2 FAM216A PAPPA SLC26A6 NSG1 ELOVL6 KIF1A AUTS2 TFAM SLC22A8 PLA2G1B CIDEB KLHL40 PPP2R2B FBXL19 C2CD5 C16orf89 DYNC1H1 CHDH BAHCC1 SLC35B4 CYP2S1 UCHL1 ATCAY CCDC198 NASP PTPRH AMPH CPOX STAB1 CACNA1E NCKAP1L LRRN2 NOS1 TSC1 STMN4 ATP11C USP43 ALB PYY ATXN1L CPSF4 ZNF883 CTSZ TAAR2 SMG1 MROH9 CALCB CEP131 TAOK1 LIMA1 LRBA GRB10 UBR4 KCNH1 DDX3X AMER3 ATP7B SH3TC2 GRM8 PDC FREM3 STC2 SYNJ2 SRCAP CNTNAP5 MTSS1 FAT4 VSIG10L DPYS RCC1 ADRA2A TRIM5 SLC49A3 RYR1 KRT77 PRDM16 SLC6A11 BRS3 RBM23 VWA5B2 ADAMTSL3 TTLL5 RTN3 ASNS IFITM10 DUSP3 ROBO4 ZNF554 VSIG1 MED12 DDC CDH9 MYH8 LRIG1 GLTPD2 GNAT1 RRP1B DSN1 THBS1 ZNF804A TMIGD2 WASHC5 CFAP210 FGFRL1 MIGA1 SNRNP48 PHF19 TRAFD1 RNF113B ORC5 PIGR TSPAN17 DPP8 DCAF4 ITIH5 CDK20 ARHGEF19 GRIP1 CARD8 MYBPC3 SLC16A2 HID1 VWA3B HELZ CEMIP KNDC1 PNPLA3 PKP3 LRP1B NSD2 MYH6 KLHL32 SEMA5B DPYD AEBP1 SACK1F KCNA3 ATG16L2 CMYA5 PCDH1 CFHR5 PAPPA2 PRTG

Column: Data_Sheet_1.XLS-TableS4-Unnamed_1
Caption: site, pathological stage (according to TNM classification), overall survival (OS), and status, was collected (**Supplementary Table S1**)  Click here for additional data file
Genes (347): AKAP6 RDH11 COASY NDUFS8 EPAS1 SPEG PIK3C2G AKAP13 CBR1 C10orf105 JMJD1C DNASE1L3 OSBPL11 ANKRD30A TFPI HLA-DRB5 BAHCC1 PC FAM20A TRO MKRN2OS STXBP5L ZEB1 MUCL3 ATF4 PGF MMP13 DENND5A DDX42 PLSCR3 NLRP11 ACO1 ATXN1 TTF2 EPPK1 NCAM1 MUC17 ZNF157 FKBP11 KCNH4 TMEM245 FAHD2B RHBDF1 NSMAF TMUB1 CBARP FCN3 GIMAP2 CRB2 MUC22 KRTAP10-5 NLGN2 EFCAB9 PRSS56 ATRN PXDNL KIF21A H2BC5 ERN1 XPO4 LAMB1 TSHZ1 DNAH10 ITLN2 NOB1 PSD3 EIF4G1 CMTM8 SLAMF6 NOP58 LIFR SLC39A5 ZNF135 SLC2A8 AGRN GRIA2 EXOC8 TMC8 ATPAF1 KCNG1 CNOT1 HMCN1 ZMYM1 PEX5 ATRX DYRK3 SCO1 ZNF91 ZBBX AAGAB FHOD1 CLOCK HAX1 NAV1 ZC3H3 EFCAB14 TSLIG3C ADAMTSL1 ZNF30 ZBTB41 LRTM3 HLA-B SRCAP ZFP36L2 NDUFS1 YY1AP1 TTN FSIP2 PCDHB8 LILRB2 SLC12A3 MS4A4E ESS2 KRTAP4-3 PRAM1 OR2A1 TMEM43 SLC37A4 NPY4R OTOGL AHCTF1 ARID1A FKBP9 TTC28 ELMO2 RB1 TBCE FBXW5 UBXN11 ZFHX3 CLEC4M ARPC5L CCP110 MAGI3 GIMAP1-GIMAP5 PCDH12 CFAP97 DOCK9 GALR3 ZFHX4 DLK1 KIAA0040 GLRX5 DCST1 CHRD IQCH SGO2 NXPE3 FAM50B PLB1 SH2D4A CAPN2 AFM IER5 FRYL KAT6A RP1L1 PROX2 OR4C16 TCTN2 KLHL1 BCL11A EML1 LDAH INO80D CHGA CSE1L SYVN1 MSH3 SLC25A6 CFAP206 SEMA3E NEU2 CSDE1 NOL11 TRPM3 MED1 MMUT RBM4 ST18 SIN3A WIPF3 JADE3 PRR18 CRYBG2 R3HDM4 SCUBE1 CHST5 VNN1 TSR1 MUC19 SCUBE2 CASQ2 PARP16 EOMES MFAP1 CATSPERT F9 DMBT1 NFATC1 TAP1 NDUFA7 EPHA10 MYL5 FAM43B PDE6B SLC22A1 AHNAK TAS2R4 NPHP4 ITGA7 AP3D1 NSD3 HTT MGA SERPINA11 ANKRD33B SLC12A4 GRHPR OR1E2 IFT140 ZNF100 EDNRB ABCC3 ZNF275 TMBIM4 SKIC3 MMS19 GANC ATG4A ESYT3 ACACB VWA3A NHSL2 ATAD5 TGM4 APBA3 EP400 ANGPT1 MS4A15 LRP2 CACNA1H WNK2 CXXC1 ZSCAN10 SERPINB7 IARS2 HADH DLX6 ZNF414 LNX2 PKHD1 NXF3 ZNF419 COL4A2 SDCBP2 CCDC138 CFAP276 MUC4 OR52A1 CENPF OSBPL10 PPOX KIF7 ENO3 KEAP1 SLC9A7 BCAS1 RPS7 TNNT3 PMPCA TBX19 NAP1L2 SMC4 ANO6 TRIM7 UBN1 DNASE2B ABCA6 PLEKHG1 KIF12 RNF224 NEK1 ICA1L SIMC1 OR52E8 CASP7 ZNF727 CALML5 DMGDH NHERF4 MCC RFWD3 USP28 TMEM71 DALRD3 PLIN4 BCL2L14 ZNF641 ANGEL2 H3C13 AKAP9 IL1RAP LVRN MLXIP VEGFA ERMARD PCDHGB5 CATSPERB KIR2DL3 FGFR3 AUTS2 GGT5 NEB ZDBF2 ORC1 ALOX5AP OR52B4 HOXD8 CHML BRD2 NUP133 CACNA1B PCLO PPIC FPGS TRPM2 MIPOL1 TDRD6 HLA-A RRN3 CPT1C GPR176 MPP3 FANCD2OS C2CD4C DEPDC4 TAPBP P3H3 BUB3 LRCH2 FANCI ERICH3 GEN1 TP53 OCRL ADAM12

Column: Data_Sheet_1.XLS-TableS4-Unnamed_2
Caption: site, pathological stage (according to TNM classification), overall survival (OS), and status, was collected (**Supplementary Table S1**)  Click here for additional data file
Genes (318): ATPAF1 MSH3 GPR176 MUC22 MS4A4E RB1 EPPK1 EP400 MPP3 ERN1 NEU2 KAT6A HADH KIF21A RRN3 TSLIG3C SEMA3E PRSS56 DMGDH NDUFA7 YY1AP1 IL1RAP SGO2 ADAM12 FBXW5 NLRP11 USP28 GRIA2 AAGAB WNK2 KLHL1 PARP16 ORC1 TTC28 GEN1 PEX5 TMC8 NPY4R2 FAM50B CFAP97 KCNH4 TMEM245 GALR3 KCNG1 OR52B4 COL4A2 ELMO2 PC SLC39A5 DNAH10 SMC4 DOCK9 ZEB1 FPGS ADAMTSL1 DDX42 EXOC8 DENND5A LIFR EOMES NDUFS8 DNASE2B PLB1 IQCH SCUBE2 NHERF4 VEGFA LNX2 CMTM8 SKIC3 BAHCC1 LAMB1 PRAM1 CFAP276 HAX1 OR2A1 HMCN1 DNASE1L3 NDUFS1 SLC12A3 ZDBF2 PROX2 ITLN2 RP1L1 WIPF3 SIN3A CHML DMBT1 TSHZ1 PDE6B ERICH3 NOP58 JMJD1C SRCAP HTT FAHD2B MLXIP MIPOL1 NSMAF KEAP1 EIF4G1 AHCTF1 NSD3 EDNRB OCRL ANGPT1 PMPCA RNF224 PRR18 OSBPL11 AHNAK NOL11 ESS2 ENO3 VNN1 BUB3 TGM4 MGA CSE1L TRIM7 UBXN11 MKRN2OS IFT140 SYVN1 CBARP NAP1L2 H2BC5 FGFR3 ZMYM1 EML1 XPO4 NFATC1 PGF RBM4 GANC FAM43B MUC17 EPHA10 SIMC1 AGRN ZNF91 INO80D TCTN2 ZSCAN10 COASY CRB2 ABCC3 ANGEL2 ZNF641 NEB CATSPERB CENPF ATXN1 TTN TSR1 SLC2A8 AP3D1 ARPC5L DALRD3 NOB1 PSD3 PPOX EFCAB14 DEPDC4 OSBPL10 CATSPERT NPHP4 OTOGL ZBTB41 DLX6 ARID1A ZNF157 TNNT3 TMUB1 UBN1 ATF4 C10orf105 CHST5 FANCD2OS AUTS2 KIF7 ESYT3 IER5 CBR1 TMEM43 ABCA6 PLEKHG1 GGT5 TDRD6 PIK3C2G NEK1 MFAP1 FRYL NHSL2 MED1 ZNF414 NXF3 ZBBX MAGI3 MMUT MUC4 C2CD4C LVRN CASP7 SERPINA11 TMBIM4 R3HDM4 TP53 SPEG CAPN2 EPAS1 FSIP2 CASQ2 DCST1 FCN3 RFWD3 SLC22A1 BCL11A CNOT1 PXDNL EFCAB9 IARS2 DLK1 FANCI TBX19 LRTM3 FKBP11 CCDC138 TTF2 OR52E8 SCUBE1 OR52A1 ZFHX3 SLC25A6 CACNA1H SLAMF6 ZFHX4 OR1E2 FKBP9 ST18 ZC3H3 ATG4A LRP2 CXXC1 MCC AKAP6 FAM20A MS4A15 AKAP9 RDH11 MMS19 CRYBG2 SLC12A4 MYL5 CCP110 MUC19 GIMAP2 AFM SERPINB7 CLEC4M TRPM2 RHBDF1 ALOX5AP CPT1C ANKRD33B ITGA7 SH2D4A ANKRD30A KIAA0040 KIF12 AZIN2 TFPI ACO1 PPIC F9 HLA-DRB5 LDAH GRHPR ZFP36L2 GLRX5 ZNF30 APBA3 BCAS1 RPS7 PLIN4 PKHD1 CHGA AKAP13 KRTAP4-3 TMEM71 NAV1 ZNF419 NUP133 VWA3A CALML5 ACACB TRPM3 TAS2R4 ANO6 TRO BCL2L14 NXPE3 PCDH12 CSDE1 CACNA1B STXBP5L ICA1L HOXD8 ZNF135 FHOD1 PCLO CHRD SCO1 CLOCK NLGN2 ATRN ATAD5 SDCBP2
